Gene lists read by software from the paper's tables and supplementary files (Rummagene). Names were converted to human gene symbols, whatever the organism studied; row order is not kept.

Genes (5): BMP15 GDF9 IGFBP4 PAPPA STC2
Column: fendo-11-593718.nxml--Antibody
Caption: with Meyer’s hematoxylin (Amplicon, Odense, Denmark). Details of antibodies and conditions are given in **Table 2**  Antibodies and conditions used for IHC analysisGDF9BMP15IGFBP4PAPPASTC2

Paper: PMC7844814
